Paper: PMC12392627
Source: Rummagene, which extracts columns of genes from supplementary tables. Genes are given as human symbols even where the study used another organism, and not in the table's order.

Column: 12915_2025_2375_MOESM1_ESM.xls-ST2_3358_circRNAs_in_MDMs-PG
Genes (1762): AAGAB, AAK1, AASS, AATF, ABCA1, ABCA5, ABCA6, ABCA9, ABCC1, ABCE1, ABHD10, ABHD17B, ABHD18, ABHD2, ABL2, ABR, ACAP2, ACBD3, ACER3, ACO1, ACSL3, ACSL5, ACSS3, ACTR10, ACTR3, ACTR3B, ACVR2A, ADAM9, ADAP2, ADCY9, ADD1, ADGRE5, ADIPOR2, AEBP2, AFDN, AFF1, AFF4, AFTPH, AGFG1, AGGF1, AGK, AGO2, AGO4, AGPAT5, AGTPBP1, AHI1, AIDA, AKAP10, AKAP13, AKAP9, AKIRIN2, ALCAM, ALDH16A1, ALG6, ALMS1, ALPK1, AMBRA1, AMD1, AMFR, ANGEL2, ANKIB1, ANKRD12, ANKRD13A, ANKRD13C, ANKRD17, ANKRD26, ANKRD27, ANKRD28, ANKRD40, ANKRD42, ANKRD46, ANKS1A, ANKS3, ANLN, ANP32B, ANTXR2, ANXA4, AOAH, AP1AR, AP2A2, AP2B1, AP2M1, AP3B1, AP3S2, APAF1, APBB1IP, APBB2, APH1B, APLF, APLP2, APOOL, APP, APPBP2, ARAP2, ARB2A, ARCN1, ARF4, ARFGAP3, ARFIP1, ARGLU1, ARHGAP10, ARHGAP12, ARHGAP25, ARHGAP26, ARHGAP5, ARHGEF7, ARID1A, ARID2, ARID4A, ARID4B, ARID5B, ARIH1, ARK2N, ARL13B, ARMC1, ARMC10, ARMH3, ARNT, ARPC1B, ARPC2, ARPC3, ARSB, ASAH1, ASAP1, ASB3, ASB7, ASCC3, ASH1L, ASPA, ASPH, ASXL2, ATAD2, ATAD2B, ATE1, ATF1, ATF6, ATF7IP, ATG2B, ATG3, ATG4C, ATG7, ATL3, ATM, ATP10D, ATP11B, ATP2C1, ATP6V0A1, ATP6V1A, ATP8B1, ATP8B4, ATP9B, ATR, ATRN, ATRX, ATXN10, ATXN2, AZI2, B3GALNT2, B3GLCT, B4GALT6, BABAM2, BACH1, BANP, BAZ1A, BAZ1B, BAZ2B, BBS4, BCLAF3, BIN2, BIRC6, BIVM, BLTP1, BLTP3A, BLTP3B, BMP1, BMP2K, BMPR2, BNC2, BORA, BRD10, BRD7, BRIP1, BRWD1, BRWD3, BTAF1, BTBD7, BTBD8, BZW1, BZW2, C1RL, C2CD3, C2CD5, CAAP1, CADM1, CALCRL, CAMK1G, CAMSAP1, CAMSAP2, CANX, CAP1, CAPN7, CAPRIN1, CAPZA1, CARMIL1, CARNMT1, CASP8, CASP9, CAT, CATSPERD, CBL, CCDC126, CCDC142, CCDC15, CCDC174, CCDC18, CCDC30, CCDC50, CCDC88A, CCDC90B, CCM2, CCNI, CCNYL1, CCSER2, CD163, CD274, CD36, CD44, CD53, CD55, CDC14A, CDC23, CDC27, CDC42, CDC42BPA, CDC42BPB, CDC42SE2, CDC73, CDH23, CDK13, CDK17, CDK19, CDK20, CDK5RAP2, CDK8, CDR2L, CDS1, CEBPZ, CEMIP2, CENPC, CENPI, CEP112, CEP128, CEP162, CEP170, CEP295, CEP44, CEP57L1, CEP63, CEP70, CEP76, CEP78, CEP83, CEP85L, CEP89, CERK, CERT1, CFAP161, CFAP36, CFLAR, CGAS, CHD1, CHD6, CHD9, CHIC2, CHM, CHORDC1, CHPT1, CHST15, CHSY1, CHUK, CIITA, CIP2A, CIT, CKAP5, CLASP2, CLCN6, CLEC12A, CLEC16A, CLEC6A, CLECL1, CLINT1, CLIP1, CLN3, CLOCK, CLPX, CMPK1, CMTM7, CNOT1, CNOT2, CNOT6, CNOT6L, CNTLN, COG2, COG3, COG4, COG7, COIL, COP1, COPB1, COQ3, CPAP, CPEB2, CPEB4, CPLANE1, CPM, CPNE8, CPSF6, CREBBP, CREBRF, CRIM1, CRLF3, CROT, CRYBG1, CSGALNACT2, CSNK1G3, CSNK2A1, CSPP1, CSTF3, CTBP2, CTCF, CTIF, CTNNA1, CTSA, CTSC, CTSK, CTSS, CTSZ, CUL3, CWC22, CWF19L2, CYB5R4, CYFIP1, CYLD, CYP20A1, CYTH1, CYTH4, DAB2, DAPK1, DBF4, DCAF1, DCAF10, DCAF13, DCAF17, DCAF5, DCAF6, DCBLD2, DCP2, DCUN1D1, DCUN1D4, DDHD1, DDX1, DDX27, DDX46, DDX50, DDX52, DDX6, DECR1, DEGS1, DEK, DENND11, DENND1A, DENND1B, DENND4A, DENND4C, DENND5B, DEPDC5, DEPDC7, DEPTOR, DERA, DHTKD1, DHX36, DHX57, DIAPH2, DICER1, DIP2B, DIS3L, DIS3L2, DISC1, DLG1, DMTF1, DMXL2, DNAAF10, DNAAF9, DNAH12, DNAJB14, DNAJB6, DNAJC13, DNAJC16, DNAJC2, DNAJC21, DNM1L, DNMT1, DOCK1, DOCK10, DOCK11, DOCK2, DOCK3, DOCK4, DOCK7, DOCK8, DOP1B, DOT1L, DPM1, DPP8, DPY19L1, DPY19L3, DPY19L4, DPYD, DRAM2, DST, DTNB, DTNBP1, DTWD1, DUS4L, DUSP11, DUSP16, DYM, DYRK1A, EAPP, ECH1, EDC3, EDEM3, EEA1, EED, EEFSEC, EEIG2, EFCAB14, EFR3A, EHMT1, EIF2AK4, EIF3E, EIF4E3, EIF5, ELF1, ELF2, ELL2, ELMOD3, EMB, EMC2, EMILIN2, EML4, ENG, ENPP1, ENPP2, EOGT, EPB41, EPB41L2, EPC1, EPG5, EPRS1, EPS15, EPSTI1, ERAP1, ERBIN, ERC1, ERCC4, ERCC6, ERGIC1, ERI1, ERI3, ERMARD, ERO1A, ESYT2, ETFA, EVI5, EVL, EXOC4, EXOC5, EXOC6, EXOC6B, EXOSC9, EXT1, EXT2, EXTL3, EYA3, EZH2, F13A1, FAH, FAM114A2, FAM120A, FAM120C, FAM135A, FAM13B, FAM185A, FAM20B, FAM228B, FAM53B, FAM8A1, FANCC, FARSA, FASTKD1, FAT1, FBRSL1, FBXL17, FBXL20, FBXL5, FBXO11, FBXO38, FBXO42, FBXW2, FBXW4, FBXW8, FCHO2, FCHSD2, FDXR, FER, FGD3, FGD4, FGFR1OP2, FGGY, FH, FIG4, FIP1L1, FKBP15, FKBP3, FLT1, FLVCR2, FMN1, FMNL2, FMR1, FNBP1, FNBP1L, FNDC3B, FNIP1, FNIP2, FOCAD, FOXJ3, FOXK2, FOXN2, FOXN3, FOXO3, FOXP1, FRMD4B, FRY, FRYL, FTO, FUBP1, FUCA1, FUCA2, FURIN, FUT8, FXR1, FYB1, G3BP1, G6PD, GAB2, GABPA, GABPB1, GALC, GALK2, GALNT1, GALNT7, GANC, GATB, GBE1, GCFC2, GDAP2, GDE1, GDI2, GFM2, GFRA2, GGTA1, GIGYF2, GK, GK5, GKAP1, GLO1, GLS, GLTP, GLUD1, GLYR1, GMCL1, GMPS, GNAQ, GNB1, GNB4, GNPTAB, GOLGA4, GOLGB1, GOLM1, GOLPH3, GOSR1, GPATCH2, GPBP1, GPBP1L1, GPCPD1, GPHRA, GPI, GPR137B, GPSM2, GRAMD4, GRK3, GRK4, GRN, GSAP, GSDME, GSPT1, GSR, GTF2A1, GTF2E1, GTF2E2, GTF2H3, GTF2I, GUF1, GXYLT1, HACE1, HADH, HADHA, HADHB, HAUS6, HEATR5A, HEBP1, HECA, HECTD4, HELB, HELQ, HELZ, HERC1, HERC2, HERC3, HERC4, HERC5, HERC6, HERPUD2, HGS, HIBADH, HIF1A, HIPK1, HIPK2, HIPK3, HLTF, HMBOX1, HNRNPA2B1, HNRNPD, HNRNPLL, HNRNPM, HOMER1, HOMER3, HP1BP3, HPRT1, HPS3, HPS5, HPSE, HSCB, HSD17B7, HSDL2, HSPA4, HTRA1, HTT, HUWE1, HYCC1, IBTK, IDH2, IFFO1, IFIH1, IFNGR1, IFNGR2, IFT25, IFT74, IGF1R, IGF2R, IGHMBP2, IL10RA, IL13RA1, IL1RAP, IL27RA, IL6R, IL7, ILKAP, ILRUN, IMPACT, INO80, INPP4A, INSR, INTS2, INTS4, INTS6L, INTS7, INTS8, INTS9, IPCEF1, IPMK, IPO8, IQGAP1, IRAK3, IRAK4, IRF2, ITCH, ITGA4, ITGA6, ITGAL, ITGAM, ITGAV, ITGB1, ITGB8, ITPR2, ITSN1, ITSN2, JAK2, JARID2, JMJD1C, KANSL1, KANSL1L, KAT2B, KAT6A, KATNA1, KATNIP, KCTD3, KCTD9, KDELR2, KDM1A, KDM1B, KDM3B, KDM4C, KDM5B, KDM6A, KDSR, KIAA0232, KIAA0319L, KIDINS220, KIF13B, KIF16B, KIF1B, KIF23, KIF27, KIF5B, KIFAP3, KIN, KLC1, KLF7, KLHDC10, KLHL2, KLHL24, KLHL27, KLHL5, KLHL8, KMT2C, KMT2E, KMT5B, KPNA1, KPNA4, KPNA5, KTN1, L3MBTL3, LACC1, LARP1B, LARP4, LARP4B, LARS1, LATS1, LCMT1, LCOR, LCORL, LCP1, LDAF1, LEO1, LGALS8, LGMN, LIG3, LIMS1, LIN54, LIPA, LITAF, LMBR1, LMBR1L, LMLN, LMNB1, LMTK2, LNPK, LNX2, LONP2, LPAR3, LPGAT1, LPP, LRCH3, LRMDA, LRP6, LRPPRC, LRRC40, LRRCC1, LRRFIP1, LRRFIP2, LSM14A, LUC7L2, LUC7L3, LVRN, LY9, LYAR, LYN, LYST, MACROH2A1, MAML2, MAN1A1, MAN2A1, MANBA, MAP2K4, MAP3K1, MAP3K11, MAP3K2, MAP3K5, MAP4K4, MAP4K5, MAP7D3, MAPK1, MAPK14, MAPK8, MAPKAP1, MAPKAPK5, MARCHF3, MARCHF6, MARK1, MARK3, MBD2, MBNL1, MBNL2, MBOAT1, MBTD1, MBTPS2, MCCC1, MCCC2, MCM3AP, MCOLN3, MCUR1, MDN1, MED13, MED13L, MED17, MED23, MED30, MED6, MEF2A, MEMO1, MERTK, METAP1, METTL14, METTL9, MFN1, MGA, MGAT4A, MGAT5, MGMT, MIB1, MICAL2, MID2, MIER1, MIGA1, MILR1, MINDY3, MITF, MKLN1, MKRN2, MLH1, MLLT10, MMADHC, MMD, MOB1A, MOB1B, MON2, MORC3, MPP1, MPZL1, MRE11, MRPL1, MRPL13, MRPL3, MRPS27, MRPS31, MRRF, MSR1, MTARC2, MTCH2, MTCL1, MTFR1, MTFR1L, MTHFD2L, MTM1, MTMR2, MTMR3, MTMR8, MTREX, MTSS1, MX1, MX2, MYBL1, MYCBP2, MYO1E, MYO1F, MYO5A, MYO9A, MYO9B, MYOF, MYSM1, N4BP2, NAA16, NAA35, NAAA, NAB1, NADK2, NAF1, NAMPT, NAPB, NASP, NAV3, NBAS, NBEA, NBN, NCBP1, NCF1, NCK1, NCKAP1L, NCOA1, NCOA6, NCOA7, NCOR1, NDE1, NDEL1, NDFIP2, NDST1, NDUFA10, NDUFAF6, NDUFS1, NECTIN3, NEDD4, NEK9, NFATC2IP, NFATC3, NFKB1, NFX1, NGLY1, NIBAN1, NIBAN2, NIPBL, NLN, NLRC4, NLRP12, NLRP3, NMD3, NME7, NMI, NNT, NPEPPS, NPL, NR1D2, NR2C1, NR3C1, NRDC, NRP2, NSD1, NSD2, NSD3, NSRP1, NSUN2, NSUN6, NTPCR, NUDT6, NUDT9, NUFIP1, NUMB, NUP133, NUP160, NUP214, NUP98, NYAP2, ODF2L, ODR4, OGDH, OMA1, OPA1, OPHN1, ORC2, ORC4, ORC6, OSBPL11, OSBPL1A, OSBPL8, OSBPL9, OSMR, OSTF1, OTUD3, OTUD4, OTULIN, OXCT1, OXNAD1, OXR1, P2RX4, P4HA1, PABPC1, PAFAH1B1, PAFAH2, PAK2, PALM2AKAP2, PALS1, PALS2, PAN3, PANK2, PANK3, PAPOLG, PAPSS1, PARG, PARL, PARN, PARP11, PARP14, PARP6, PARP8, PATL1, PCCA, PCCB, PCM1, PCMT1, PCMTD1, PCNX1, PCSK7, PDCD4, PDCD6IP, PDE8A, PDPK1, PDPR, PDS5A, PDXK, PEAK1, PEX1, PFKFB1, PFKFB4, PGGT1B, PGM2, PGM2L1, PHC3, PHF2, PHF20, PHF21A, PHF3, PHIP, PHKA1, PHKB, PHLPP1, PHTF1, PI4K2B, PIAS1, PIBF1, PICALM, PIGN, PIK3AP1, PIK3CA, PIK3CB, PIK3R1, PIK3R4, PIK3R5, PIKFYVE, PITPNB, PKN2, PLA2R1, PLCG2, PLCL2, PLEKHA1, PLEKHA2, PLEKHA3, PLEKHA8, PLEKHB2, PLEKHM3, PLOD2, PLPP1, PLRG1, PLSCR2, PLXDC2, PLXNC1, PMPCB, PMS1, PNPT1, POC1B, POFUT3, POLB, POLR2B, POLR3E, PPA1, PPARA, PPHLN1, PPIG, PPIL4, PPIP5K2, PPM1B, PPP1CB, PPP1R12A, PPP1R13B, PPP1R21, PPP1R37, PPP2R3A, PPP2R5A, PPP3CA, PPP3R1, PPP4R3A, PPP6R2, PPP6R3, PPT1, PRELID2, PREX1, PRIM2, PRKAA1, PRKACB, PRKAR2A, PRKCH, PRKD3, PRKX, PRMT2, PRMT9, PROKR1, PRPF18, PRPF39, PRR5L, PRRC1, PRRC2A, PRRC2B, PRRC2C, PSD3, PSD4, PSMD1, PSME3IP1, PSTPIP2, PTBP3, PTEN, PTK2, PTK2B, PTPN11, PTPN12, PTPN9, PTPRA, PTPRC, PTPRE, PUM1, PUM2, PUM3, PXK, QKI, QSER1, QTMAN, QTRT1, R3HCC1L, RAB10, RAB11A, RAB11FIP1, RAB12, RAB14, RAB23, RAB28, RAB3GAP1, RAB3IL1, RAB6A, RAB7B, RABEP1, RABGAP1, RAD17, RALBP1, RALGAPA1, RALGAPA2, RALGPS2, RAP1A, RAP1B, RAPGEF1, RAPGEF2, RAPH1, RARS1, RASA1, RASA2, RASGEF1B, RB1CC1, RBBP7, RBBP8, RBL1, RBM33, RBM4, RBM5, RBM6, RBPJ, RBPMS, RC3H1, RCBTB1, RCOR1, RCOR3, RDX, RELCH, RELL1, REPS1, REPS2, RERE, REV1, REV3L, RFC1, RFX7, RGS10, RHBDD1, RHEB, RHOT1, RIC1, RICTOR, RIGI, RILPL1, RIN3, RINT1, RIPK1, RIPK2, RMDN2, RMND1, RMND5A, RNASEH2B, RNASEL, RNF111, RNF13, RNF130, RNF141, RNF169, RNF213, RNF216, RNF4, RNGTT, RNMT, RO60, ROCK1, ROCK2, RP2, RPAP2, RPAP3, RPRD1A, RPRD1B, RPRD2, RPS6KA3, RPS6KA5, RPS6KC1, RRAGB, RRAS2, RREB1, RSBN1L, RSF1, RSPH10B, RSRC1, RSRC2, RTCA, RTN4, RUBCNL, RUFY1, RUNX1, RWDD1, RXRA, RYK, SACM1L, SAE1, SAFB2, SAMD4A, SAMHD1, SAMTOR, SASH1, SASS6, SATB1, SAV1, SBF2, SC5D, SCAF11, SCAF4, SCAF8, SCAI, SCAMP1, SCAPER, SCARB1, SCARB2, SCIN, SCML2, SCP2, SCYL2, SCYL3, SDCCAG8, SDE2, SEC11A, SEC13, SEC22A, SEC23IP, SEC24A, SEC24D, SEC63, SEH1L, SEL1L, SENP6, SENP7, SEPTIN7, SEPTIN9, SERINC5, SESN1, SESTD1, SETD2, SETD3, SETD7, SETDB2, SETX, SF3B1, SFMBT1, SFMBT2, SGK3, SGMS1, SGMS2, SGPL1, SH2D4A, SH3GLB1, SHOC2, SHTN1, SIK3, SIMC1, SIN3A, SKAP2, SKIC3, SLAIN2, SLBP, SLC10A7, SLC15A4, SLC22A23, SLC23A2, SLC25A14, SLC25A16, SLC25A17, SLC25A24, SLC25A27, SLC25A30, SLC25A40, SLC25A46, SLC2A13, SLC2A9, SLC30A7, SLC30A9, SLC35A1, SLC35A3, SLC35D2, SLC35F5, SLC36A1, SLC36A4, SLC37A3, SLC38A12, SLC38A6, SLC38A9, SLC39A8, SLC41A2, SLC43A2, SLC44A1, SLC4A1AP, SLC4A7, SLC6A6, SLC71A1, SLC7A7, SLC9A6, SLC9A9, SLF1, SLF2, SLK, SLX4IP, SMAD1, SMAD2, SMAD4, SMAD6, SMARCA1, SMARCA2, SMARCA5, SMARCC1, SMC5, SMC6, SMCHD1, SMG1, SMPDL3A, SMS, SMURF2, SMYD3, SNAP47, SND1, SNW1, SNX13, SNX14, SNX2, SNX25, SNX27, SNX29, SNX4, SNX6, SNX9, SOAT1, SOCS7, SON, SORT1, SOS2, SP110, SP3, SPATA6, SPATA7, SPATS2, SPECC1L, SPEN, SPG11, SPICE1, SPIDR, SPIN1, SPIRE1, SPRED2, SPRYD7, SPTLC2, SRBD1, SRFBP1, SRI, SRPK2, SSBP2, ST3GAL3, ST3GAL5, ST3GAL6, ST7L, STAG2, STAM2, STAMBP, STARD7, STARD9, STAT1, STAT6, STAU1, STAU2, STK10, STK17A, STK3, STK36, STK38L, STK4, STRN3, STT3A, STT3B, STX6, STX8, STXBP3, STXBP5, STYX, SUCLA2, SUCLG1, SUCLG2, SUCO, SUDS3, SUGT1, SUMF1, SUPT16H, SUPT6H, SUPV3L1, SUSD1, SUSD6, SUZ12, SYNJ1, SYPL1, SYTL4, TAB2, TACC1, TAF15, TAF1B, TANC1, TANGO6, TANK, TAOK1, TAOK3, TAPT1, TASOR, TASOR2, TAX1BP1, TBC1D1, TBC1D12, TBC1D14, TBC1D15, TBC1D19, TBC1D20, TBC1D22A, TBC1D23, TBC1D2B, TBC1D31, TBC1D32, TBC1D5, TBC1D9, TBC1D9B, TBCEL, TBCK, TBL1X, TBXAS1, TCF12, TCP11L1, TDRD3, TDRD7, TECPR2, TEKT3, TENT2, TENT4A, TESK2, TET2, TEX10, TEX9, TFEC, TFRC, TGFB1, TGFBR1, TGFBR2, TGS1, THADA, THAP4, THRB, THUMPD3, TIA1, TIAM1, TIPRL, TIRAP, TLE4, TLK1, TLK2, TM9SF3, TMCC1, TMCC3, TMEM120B, TMEM123, TMEM131, TMEM131L, TMEM156, TMEM164, TMEM165, TMEM184C, TMEM245, TMEM268, TMEM50B, TMEM62, TMEM87B, TMIGD3, TMLHE, TMPO, TMTC4, TNFRSF11A, TNFRSF1B, TNFRSF21, TNIP1, TNIP3, TNKS2, TNPO1, TNPO3, TNRC6B, TNS3, TOGARAM1, TOMM70, TOP2A, TOPBP1, TOR1B, TOX, TP53BP1, TPD52, TPM3, TPST1, TRAK1, TRAM1, TRANK1, TRAPPC11, TRAPPC13, TRAPPC8, TRIM25, TRIM33, TRIM36, TRIP12, TRIP4, TRIQK, TRIT1, TRMO, TRMT11, TRMT13, TRMU, TRPC4AP, TRPS1, TSGA10, TSNAX, TTBK2, TTC1, TTC13, TTC3, TTLL5, TULP4, TUT4, TUT7, TXNDC11, TXNL1, TXNRD1, TYK2, UAP1, UBA5, UBA6, UBAP1, UBAP2, UBAP2L, UBE2D1, UBE2D2, UBE2E2, UBE2G1, UBE2G2, UBE2K, UBE2Q2, UBE3C, UBE4B, UBQLN1, UBR1, UBR2, UBR3, UBR5, UBXN2A, UBXN2B, UBXN4, UBXN7, UCHL3, UCHL5, UGCG, UGGT1, UGP2, UHRF2, UIMC1, UPF1, UPF2, UQCC1, UQCRC2, USP1, USP12, USP13, USP16, USP18, USP24, USP25, USP3, USP31, USP32, USP33, USP34, USP37, USP39, USP4, USP40, USP45, USP47, USP6NL, USP7, USP8, UTP20, UTP25, UTP6, UXS1, VAPA, VASH1, VAV1, VAV3, VCAN, VCL, VDAC1, VEGFC, VIPAS39, VIRMA, VMP1, VPS13A, VPS13B, VPS13C, VPS13D, VPS33A, VPS35, VPS36, VPS37A, VPS39, VPS45, VPS4B, VPS50, VPS53, VPS54, VPS72, VPS8, VRK1, VRK2, VSIG10L, VSIG4, VTA1, VTI1A, VTI1B, VWA8, VWF, WAC, WAPL, WASHC4, WASL, WDFY1, WDFY3, WDFY4, WDR11, WDR37, WDR41, WDR45B, WDR7, WDR76, WNK1, WRN, WSB1, WWOX, WWP1, WWP2, XAF1, XDH, XPA, XPO1, XPO6, XPOT, XPR1, XRCC5, XRN1, XRN2, YEATS2, YIPF4, YTHDF2, ZBTB10, ZBTB41, ZBTB44, ZBTB49, ZC3H7A, ZC3HAV1, ZC3HC1, ZCCHC2, ZCCHC4, ZCCHC8, ZDHHC17, ZDHHC2, ZDHHC20, ZDHHC21, ZDHHC3, ZDHHC6, ZEB1, ZFAND1, ZFC3H1, ZFHX3, ZFYVE16, ZFYVE9, ZMYM2, ZMYM4, ZMYM6, ZMYND11, ZMYND8, ZNF236, ZNF248, ZNF277, ZNF292, ZNF451, ZNF512, ZNF558, ZNF609, ZNF638, ZNF644, ZNF786, ZNF84, ZRANB1, ZSWIM6, ZUP1, ZYG11B, ZZEF1, ZZZ3
